Paper: PMC7288974
Gene lists read by software from the paper's tables and supplementary files (Rummagene). Names were converted to human gene symbols, whatever the organism studied; row order is not kept.

Column: aging-12-103251-s001..xlsx-Sheet1-geneX
Caption: to the number of co-expressed lncRNAs and immune-related mRNAs (degree) to obtain immune-related lncRNAs (**Supplementary Table 1**)
Genes (400): A2M, ACVR2A, ACVR2B, ACVRL1, ADA2, ADRB2, AGER, AGRP, AGT, AGTR1, AKT3, ALB, ANGPT1, ANGPT4, ANGPTL1, ANGPTL3, ANGPTL5, ANGPTL6, ANGPTL7, APOBEC3G, APOH, APOM, AVPR1B, AZU1, B2M, BACH2, BDNF, BIRC5, BMP7, BMP8B, BMPR1A, BMPR2, BRAF, BTK, C3AR1, C5AR1, C8G, CALCRL, CAMP, CBL, CBLB, CCL13, CCL14, CCL15, CCL16, CCL18, CCL19, CCL21, CCL23, CCL24, CCL26, CCL3, CCL4, CCL4L2, CCL5, CCL8, CCR1, CCR4, CCR5, CCR6, CCR7, CCR8, CD14, CD19, CD1D, CD22, CD244, CD247, CD28, CD3D, CD3E, CD3G, CD4, CD40LG, CD48, CD72, CD79A, CD79B, CD86, CD8A, CD8B, CER1, CETP, CGB5, CGB8, CHGB, CHP2, CIITA, CMKLR1, CNTF, CNTFR, COLEC10, CORT, CR2, CRABP1, CREB1, CRH, CRIM1, CRLF3, CSF1R, CSF2RB, CTLA4, CTSB, CTSS, CXCL10, CXCL13, CXCL5, CXCL9, CXCR4, CXCR5, CXCR6, CYBB, CYLD, CYSLTR2, DDX17, DEFB1, DEFB124, DES, DKK1, EBI3, EDNRB, EED, EIF2AK2, ELANE, ELN, EPO, EPOR, ESR2, ESRRB, F2RL1, FABP2, FABP7, FAM3D, FASLG, FCER1G, FCGR2B, FCGR3A, FGF14, FGF7, FGFR1, FGR, FLT3, FLT3LG, FLT4, FOS, FPR1, FSHR, GCG, GCGR, GDF10, GDF9, GH1, GIPR, GMFG, GNLY, GNRH1, GNRHR, GPR17, GRAP2, GZMB, HCK, HCST, HLA-DMB, HLA-DOB, HLA-DPB1, HLA-DRA, HNF4A, HRG, HTR3C, HTR3E, IAPP, ICOS, IFI30, IFNAR1, IFNE, IFNG, IFNW1, IL10, IL10RA, IL11RA, IL12RB1, IL15, IL16, IL17D, IL17RD, IL18R1, IL18RAP, IL1R2, IL2, IL21, IL21R, IL22, IL23R, IL24, IL26, IL27, IL2RB, IL2RG, IL33, IL3RA, IL5, IL5RA, IL6ST, IL7, IL7R, IL9R, INHBA, INPP5D, IREB2, IRF1, IRF9, ITGAL, ITGB2, ITK, JAK2, KCNH2, KL, KLRC1, KLRC4, KLRD1, KLRK1, KNG1, KRAS, LAT, LBP, LCK, LCN10, LCNL1, LCP2, LEAP2, LEFTY1, LEP, LGR5, LIFR, LILRB3, LIMS1, LMBR1, LMBR1L, LTA, LTB, LTB4R, LTB4R2, LTBP2, MALT1, MAPK8, MAPT, MARCO, MASP2, MAVS, MC2R, MCHR2, MIA, MICA, MSR1, MSTN, NCOR2, NCR1, NCR3, NENF, NFAT5, NFATC2, NFATC3, NFKBIZ, NFYC, NMBR, NOS1, NOX4, NOX5, NPPA, NR1D2, NR1I2, NR1I3, NR2C1, NR2C2, NR2E3, NR3C1, NR3C2, NTF3, NUDT6, OGN, OPRD1, OSTN, PDCD1, PDGFRA, PDGFRB, PDK1, PGF, PGR, PIK3CA, PIK3CD, PIK3CG, PIK3R1, PIK3R5, PLA2G2A, PLCG1, PLCG2, PLXNA4, PLXNB1, PLXNC1, PNOC, PPP3CB, PPP3CC, PPP3R2, PRF1, PRKCB, PRL, PRLR, PROC, PROK1, PTAFR, PTGDR, PTGDS, PTGER4, PTGFR, PTK2B, PTPN6, PTPRC, RABEP1, RAC2, RASGRP1, RASGRP3, RBP4, RBP5, RFXAP, ROBO2, RORA, RXFP1, RXFP2, S100A2, S1PR1, SCG2, SCTR, SEMA3D, SEMA3G, SEMA4D, SEMA6A, SEMA7A, SH2D1A, SH3BP2, SHC3, SLC11A1, SLC29A3, SLIT2, SOS1, SOS2, SP1, SPP1, SSTR1, STAT1, SYTL1, TAC1, TAFA2, TAFA3, TANK, TEC, TEK, TFR2, TG, TGFBR2, TGFBR3, TIE1, TLR1, TLR2, TLR4, TLR7, TLR8, TMSB15A, TMSB15B, TNFRSF12A, TNFRSF13B, TNFRSF13C, TNFRSF14, TNFRSF17, TNFRSF25, TNFRSF4, TNFRSF8, TNFSF10, TNFSF12, TNFSF13B, TNFSF4, TNFSF8, TRIM22, TSHB, TSHR, TXK, TYK2, TYROBP, UBR1, UMODL1, VEGFC, VEGFD, VIP, VIPR1, VTN, XCL2, XCR1, ZAP70, ZC3HAV1, ZC3HAV1L, ZYX
